Paper: PMC6974473
Source: Rummagene, which extracts columns of genes from supplementary tables. Genes are given as human symbols even where the study used another organism, and not in the table's order.

Column: fimmu-10-03089.nxml--Reports_on_NK_cells
Caption: this group are scarce or even non-existing for the majority of monogenic autoinflammatory diseases (**Table 1**)  NK cells in monogenic autoinflammatory disordersMEFVTNFRSF1ANLRP3MVKIL1RNPSTPIP1NLRP12/IL36RNPSMB8CARD14PLCγ2
Genes (10): TNFRSF1A NLRP3 IL36RN CARD14 NLRP12 PSMB8 PSTPIP1 MEFV MVK IL1RN
